Source: Rummagene, which extracts columns of genes from supplementary tables. Genes are given as human symbols even where the study used another organism, and not in the table's order.

Genes (25): ALB, GAPDH, HSPA8, ENO1, CD9, ANXA2, TSG101, CD63, FASN, PGK1, ALDOA, SDCBP, PDCD6IP, PKM, ANXA5, HSP90AB1, EEF1A1, YWHAZ, CD81, HSP90AA1, YWHAE, ACTB, CLTC, LDHA, EEF2
Column: 41598_2018_Article_24163.nxml--Top_50_Exosome_markers_from_exocarta
Caption: significantly enriched in peak 2 compared to 6 that were significantly enriched in peak **1**  Peptide mapping shows that the AIEX step elution protocol enriched for EVs in peak 2Gene SymbolVCPTPI1PPIAMSNCFL1PRDX1PFN1RAP1BITGB1HSPA5SLC3A2HIST1H4AGNB2ATP1A1YWHAQFLOT1FLNACLIC1CDC42CCT2A2MYWHAGTUBA1BRAC1LGALS3BP

Genes (25): VCP, GNB2, PPIA, CCT2, FLNA, ATP1A1, MSN, RAC1, FLOT1, CLIC1, TPI1, PRDX1, A2M, CFL1, YWHAG, H4C1, RAP1B, LGALS3BP, YWHAQ, ITGB1, HSPA5, SLC3A2, TUBA1B, PFN1, CDC42
Column: 41598_2018_Article_24163.nxml--Unnamed_2

Paper: PMC5893571
